Paper: PMC12148909
Source: Rummagene, which extracts columns of genes from supplementary tables. Genes are given as human symbols even where the study used another organism, and not in the table's order.

Column: Supplementaryfile1.docx-0-Gene_name
Genes (17): SLC31A1 DLST PDHA1 DLD PDHB FDX1 LIAS CDKN2A GCSH GLS LIPT2 DLAT ATP7B LIPT1 ATP7A MTF1 DBT
